Paper: PMC3164204
Source: Rummagene, which extracts columns of genes from supplementary tables. Genes are given as human symbols even where the study used another organism, and not in the table's order.

Column: pone.0024351.s008.xls-Pluripotency-AssociatedTranscri-symbol
Caption: time point increases with time, whilst the proportion of fibroblast-associated genes decreases (Figure 2D; **Data S2**)  Pluripotency- and fibroblast-associated transcripts and potential pluripotent cell markers. Filename: Suppl_Data_S2.xls.(XLS)  Click here for additional data file
Genes (672): AASS, ABHD18, ABL1, ABTB2, ABTB3, ACCS, ACTA1, ACTR3B, ADAMTS9, ADCY1, ADD3, ADGRL1, ADGRL2, ADGRV1, ADHFE1, ADORA2A, ADSS1, AFAP1L2, AGBL5, AHCYL2, AIF1L, AKAP1, ALKAL2, ALOX5, AMOT, ANK2, ANKRD6, ANO8, ANOS1, APLNR, APOBEC3G, APOC1, ARID2, ARK2C, ASCL1, ASPHD2, ATAT1, ATF7IP2, ATP6V1B1, ATP7B, ATXN2L, B3GALNT1, B4GALNT4, BAZ1A, BCL11A, BCL11B, BCL2, BCR, BEGAIN, BEND3, BEX2, BEX5, BMP2, BMP7, BPTF, BRICD5, BSN, C21orf91, CA11, CA14, CA2, CA4, CACNA2D2, CADPS, CADPS2, CALML4, CAMK1D, CAMKV, CAMTA1, CAPN10, CARMIL3, CASZ1, CCDC120, CCDC17, CCDC3, CD200, CD24, CD70, CD83, CDH1, CDH3, CDKN1C, CEACAM1, CEL, CELF2, CELSR2, CELSR3, CEP170, CEP68, CFAP69, CGN, CHD7, CHGA, CHKA, CHML, CHN2, CHODL, CITED4, CKMT1A, CLDN1, CLIC6, CLTRN, CLYBL, CMTM8, CNMD, CNNM1, CNOT6L, CNTFR, CNTNAP2, COBL, COL17A1, COL22A1, COL23A1, COL4A5, COL4A6, COLGALT2, COQ8B, CPE, CPNE4, CPNE8, CPVL, CPXM1, CREB5, CRMP1, CTH, CX3CL1, CXADR, CXCR4, CYFIP2, CYP11A1, CYP27B1, CYP2J2, CYP2S1, CYYR1, DACH1, DAPK1, DBNDD1, DDX17, DDX31, DENND2B, DHODH, DHRS12, DHRSX, DHTKD1, DIDO1, DIPK1B, DLG3, DLK1, DLL1, DLL3, DLX5, DMD, DNA2, DNER, DNMT3B, DOCK9, DPF1, DPH7, DRD4, DSG2, DTNB, DUSP26, DUSP4, DYNC1I1, ECHDC3, EDARADD, EDDM3A, EFHD1, EFNA1, EFNB1, EGFLAM, ELAPOR2, ELAVL1, ELMO1, ELMOD1, ENO3, ENPP4, ENTREP1, EPB41L5, EPHA1, EPHB3, ERBB4, ERC2, ETNK2, ETV3, ETV4, EXOC7, F11R, FABP7, FAM135A, FAM161A, FAM174B, FAM181B, FAM184A, FAM219A, FAM221A, FAM234B, FAXC, FBN3, FBP1, FBXO10, FBXO15, FBXO46, FGD5, FGF13, FGFRL1, FHDC1, FNDC5, FOLH1, FOXO1, FOXP4, FRZB, FYN, FZD3, FZD5, GABBR1, GAD1, GALK2, GALNT12, GAP43, GARIN5A, GATAD2B, GATM, GBX2, GCNT2, GDAP1, GDF3, GFRA2, GLDC, GLIPR1L1, GNG4, GPC2, GPC3, GPC4, GPM6B, GPRC5C, GPS1, GPX3, GRB14, GSG1L, GSTO2, GSTT1, GTPBP3, GYG2, HAGHL, HAS3, HBQ1, HCN3, HDAC4, HDAC8, HEY2, HMGB1, HOMER1, HOMER2, HOXB6, HOXD3, HPS4, HS3ST1, HS6ST2, HSD17B8, HSPA4L, HSPD1, HYAL1, IBA57, ICA1, IER2, IGDCC3, IGSF11, IGSF3, IGSF5, IL17RD, IL1RAPL1, IL5RA, INA, INAVA, INPP5J, INSM1, INSYN1, IQGAP2, ISLR2, ITPR2, JADE1, JAG1, JAG2, JAM2, JPH3, KAT7, KBTBD11, KBTBD3, KBTBD8, KCND2, KCNF1, KCNG3, KCNH2, KCNK1, KCNK12, KCNMB1, KCNMB3, KCNQ2, KCTD14, KDM4A, KIAA0232, KIAA0319L, KIAA0930, KIF13B, KIF1A, KIF21A, KIF5C, KLHDC9, KLHL26, KLHL3, KLHL4, KNDC1, KREMEN2, KRT8, L1TD1, LAMA1, LAMC3, LAMP5, LARP4, LDLRAD3, LEFTY2, LGALSL, LGR4, LIAS, LIG3, LIN28B, LINGO2, LRATD2, LRP4, LRRN1, LRRN2, LYPD1, LZTS1, MAFB, MAGEH1, MAGI1, MAMDC4, MAN1C1, MAOA, MAP3K8, MAP7, MAP7D2, MAPK10, MARK1, MARVELD2, MATN3, MATR3, MBP, MDK, MEGF10, MERTK, METTL2A, MGA, MIB1, MMAB, MMP15, MOB3B, MPI, MPND, MPP2, MSH5, MSI1, MT1H, MTARC1, MTFP1, MTUS1, MUTYH, MYCN, MYO5C, MYOZ3, NCAM1, NCDN, NCOR2, NDNF, NEDD4L, NEFH, NEFL, NELL1, NELL2, NFATC3, NKD2, NLE1, NLRX1, NMU, NOS3, NPTX2, NPY, NR2C1, NR3C2, NR5A2, NRCAM, NRXN2, NSG1, NSUN5, NUAK2, NUP210, NUP62CL, OGDHL, OLFM1, OR52A5, OTX2, PALM, PARD6G, PARM1, PARP6, PASK, PCDH10, PCDH17, PCDH19, PCNX2, PDE3B, PDE4D, PDE7A, PDE9A, PDK1, PDPN, PGAP1, PGBD2, PGBD5, PHF21B, PHLPP1, PIGL, PIK3C2A, PIPOX, PKIA, PKP2, PKP4, PLAAT1, PLAC8L1, PLBD1, PLEKHA7, PLEKHB1, PLLP, PLP1, PLPPR5, PLS1, PMS2, PNCK, PNMA2, PNMA3, PODXL, PODXL2, POLR3D, POLR3G, POU5F1, POU5F1B, PPARGC1A, PPM1E, PPP1R1A, PPP1R26, PPP1R3F, PRAC1, PRAME, PRKCZ, PRKX, PRODH, PROM1, PROSER2, PRPH, PRR7, PTCHD4, PTH1R, PTHLH, PTP4A3, PTPN3, PTPRD, PTPRR, PTPRZ1, RADX, RALGPS1, RAMP2, RAP1GAP, RAP1GAP2, RARB, RASL11B, RBM38, RBP1, RCOR2, RDM1, REC8, REEP2, RENBP, REPS1, RETREG1, RGPD1, RGS16, RHBDL3, RIMS3, RIPK4, RIPPLY3, RND1, RNF128, RNF144A, RNF175, RNF38, RORA, RPRM, RPRML, RPS6KA1, RPS6KA5, RPS6KL1, RRAGD, RTKN, RTN1, RYR3, SALL4, SAPCD1, SART3, SBK1, SCG2, SCGB3A2, SCLY, SCRIB, SEC61A2, SEMA4D, SEMA5B, SEPTIN3, SEPTIN4, SERTM1, SFMBT1, SFRP2, SFXN2, SH3GL3, SHANK3, SHROOM2, SIRAL2, SLAIN1, SLC16A9, SLC19A1, SLC1A3, SLC22A5, SLC25A21, SLC25A25, SLC25A29, SLC35F1, SLC37A1, SLC45A3, SLC6A15, SLC7A2, SLC7A3, SLCO2A1, SLCO4A1, SMIM43, SMIM8, SMO, SNAP91, SNX1, SORBS1, SORCS1, SORL1, SOSTDC1, SOX2, SOX21, SOX8, SPINK1, SPIRE2, SPOCK2, SPON1, SPRY4, SRSF12, ST6GAL1, STK33, STOX2, STRADA, STRBP, SUGP2, SULF2, SULT6B1, SUPT3H, SYN1, SYN2, SYNDIG1, SYNE2, SYT1, SYT4, SYT6, TACC2, TAF6, TAGLN3, TBCD, TCEAL2, TCF7L1, TCF7L2, TCN2, TDRD3, TDRP, TET1, THBS4, TLE3, TMC6, TMC7, TMEFF2, TMEM108, TMEM178A, TMEM198, TMEM59L, TMEM86B, TMOD1, TMT1B, TMTC4, TNFRSF10A, TNFRSF25, TNFSF9, TOX, TPD52L1, TRAF4, TRAPPC6A, TRDMT1, TRIL, TRIM36, TRIM39, TRIM9, TRMT10B, TSEN54, TSPAN18, TSPAN33, TSPAN7, TTI1, TTR, TTYH1, TYSND1, UBD, UBTF, UCP2, ULK3, USP19, USP44, USP46, VAMP8, VANGL2, VASH2, VAV2, VCAM1, VENTX, VGF, VPS13A, VWA1, VWA5A, WDR33, WDR86, WHRN, WWC1, XKR6, YPEL1, YTHDC2, ZBTB46, ZC2HC1C, ZDHHC11, ZDHHC15, ZFC3H1, ZFYVE27, ZIC2, ZIC3, ZKSCAN3, ZKSCAN7, ZNF10, ZNF235, ZNF236, ZNF24, ZNF254, ZNF286A, ZNF3, ZNF334, ZNF423, ZNF507, ZNF543, ZNF589, ZNF608, ZNF691, ZNF75A, ZXDB

Column: pone.0024351.s008.xls-Fibroblast-associatedTranscript-symbol
Genes (412): ABHD15, ABI3BP, ACTRT3, ACVRL1, ADAM12, ADAMTS2, ADAMTS5, ADCY2, ADD1, ADI1, AHNAK, AHR, AK5, AMFR, AMPD3, ANKRD29, ANKRD34A, ANXA10, ANXA4, AP4S1, APBB1IP, ARAP2, ARL4D, ARL6IP1, ARMC9, ARRDC4, ASB5, ASB8, ASPH, ASTE1, ATF1, ATMIN, BAALC, BACE1, BACE2, BAD, BAG4, BDNF, BHLHE41, BMP1, BST1, C10orf88, C1S, C1orf116, C3orf70, C6orf120, CACNA1C, CALHM2, CALHM5, CASP1, CAV2, CBLN2, CCDC22, CCDC80, CCDC85A, CCDC89, CCIN, CCM2, CCNDBP1, CD109, CD164, CD47, CD59, CD68, CDKN2C, CELA1, CEP112, CFAP44, CFL2, CGB1, CHCHD7, CLEC1A, CLEC3B, CLIC3, CLK1, COG5, COL5A3, COL8A2, COMP, COMT, CPEB1, CREB3, CSNK1A1, CTF1, CUTA, DBP, DCAF17, DCAF6, DCN, DCUN1D4, DDX20, DENND4A, DEPDC7, DHX58, DKK1, DKK3, DNAAF19, DNAJB4, DNAJC3, DOCK5, DPYD, DRC7, DRC9, DSTN, DUSP11, DYRK3, EGFR, EHD2, EHD3, ELFN2, ELP5, EMX2, ERCC6, ERLIN1, ERLIN2, ESPNL, ETHE1, EXOC4, FAM114A1, FAM20C, FAM53A, FAM76A, FAS, FBLN7, FBXO32, FBXO7, FBXO9, FCHO2, FGF1, FGF5, FKBP9, FNDC1, FOLR3, FOXD2, GABARAPL2, GALNT14, GALNT5, GAS6, GBP1, GEM, GINM1, GLT8D1, GMPPA, GOSR2, GPAT4, GPER1, GPNMB, GPR68, GPRC5A, GPRC5C, GRIK2, GTF2H1, HAS2, HDLBP, HERC4, HIC1, HIKESHI, HLA-G, HOXA11, HOXC10, HSD11B1, HSP90AA1, HSPB2, HSPB3, HSPB6, HSPB7, HTR2B, IDS, IFFO1, IFI30, IFIT3, IFNA10, IL12A, IL15, IL1R1, IL37, IL7R, ITGA4, ITGBL1, KAZALD1, KCMF1, KCNC4, KCNK2, KCNMA1, KCTD18, KIF23, KIF26B, KLK1, KLK3, KNL1, KPNA5, KRT34, KRT81, KRTAP1-1, LACTB, LAMA4, LAT, LBH, LCE2A, LCTL, LENG1, LIN37, LIN7C, LMAN1, LMOD1, LOXL1, LPAR1, LPCAT2, LRP1, LRRC8C, LRRN4CL, LTN1, LURAP1L, LY6G5C, LYST, MAN1A2, MASP1, MAT2B, MATN2, MAX, MET, METRNL, METTL6, MGLL, MICAL2, MITF, MMP12, MMP19, MMP3, MON1A, MR1, MSRB3, MTCH2, MYH4, MYL9, MYPN, NAA35, NAALADL1, NAB2, NAPG, NBPF1, NEK11, NEK7, NET1, NF2, NME7, NMNAT1, NMRK1, NPR3, NR1D2, OGG1, OLFM4, OLFML2B, OR11L1, OSBPL8, OSR2, P4HA2, PAFAH1B2, PDCD10, PDCD1LG2, PDE1A, PDE7B, PDK2, PDLIM2, PEX11A, PF4V1, PGAM4, PGBD3, PHC3, PICALM, PIK3C3, PKIG, PLA2G12A, PLA2R1, PLEK2, PLP2, PLPP4, PNPLA8, PODN, POSTN, PPIB, PPM1A, PPP1R3D, PPP2R1B, PPP2R5D, PRPF6, PSG4, PSG6, PSG9, PSMB8, PSRC1, PTGER1, PTGER2, PTGFR, PTGIR, PTGS1, PTPN21, PTX3, PXMP4, RAB30, RAB33A, RABGEF1, RAC1, RARRES1, RBFOX2, RBMS3, RCN3, REEP3, RGMB, RNASE4, RNF6, RPGR, RPS6KA3, RSRP1, RTL8B, RUFY2, RUSC2, S1PR1, SBSN, SCAMP1, SCIN, SCN1B, SCN9A, SCP2, SEC14L2, SEC24C, SEC31A, SEMA3B, SEPTIN7, SERPINB2, SERPINB7, SGCD, SGMS2, SIGIRR, SIRT2, SIT1, SLC17A9, SLC22A4, SLC25A20, SLC35A2, SLC38A1, SLC39A7, SLC41A2, SLC46A2, SLC4A1AP, SLC6A6, SLC9A7, SLFN11, SMAGP, SMARCD3, SMC4, SMIM29, SMPD1, SMTN, SNX12, SNX7, SOCS5, SON, SP100, SP3, SPON2, SQOR, SRGN, SRPK2, SS18, SSTR1, STARD5, STEEP1, STIMATE, SVIL, SYNC, SYTL3, TAF6, TAFA3, TAPBP, TAPBPL, TBX18, TCIRG1, THBS3, TIPE3, TMEM26, TMEM52B, TMEM87B, TMUB2, TOR1AIP2, TPGS1, TRHDE, TRIOBP, TSPAN10, UACA, UBE2V1, UBE2Z, UEVLD, UNC45A, VAMP4, VDR, VEPH1, WASHC2C, WFDC3, WIPF1, WNT2, XAF1, ZAP70, ZBTB38, ZBTB41, ZBTB44, ZC3HAV1, ZDHHC9, ZHX1, ZNF226, ZNF655, ZWILCH

Column: pone.0024351.s008.xls-PluripotentCellMarker-Unnamed_9
Genes (224): ABTB3, ADCY1, ADGRL1, ADGRL2, ADGRV1, ADORA2A, AKAP1, AMOT, ANO8, ANOS1, APLNR, ASPHD2, ATP7B, B3GALNT1, B4GALNT4, BCL2, BRICD5, CA14, CACNA2D2, CD200, CD24, CD70, CD83, CDH1, CDH3, CEACAM1, CELSR2, CELSR3, CHODL, CLDN1, CLIC6, CLTRN, CMTM8, CNMD, CNNM1, CNTNAP2, COL17A1, COL23A1, COQ8B, CX3CL1, CXADR, CXCR4, CYYR1, DHODH, DIPK1B, DLK1, DLL1, DLL3, DMD, DNER, DRD4, DSG2, EFNA1, EFNB1, ELAPOR2, ENPP4, ENTREP1, EPHA1, EPHB3, ERBB4, F11R, FAM174B, FAM234B, FGFRL1, FNDC5, FOLH1, FZD3, FZD5, GABBR1, GALNT12, GCNT2, GPC3, GPC4, GPM6B, GPRC5C, GSG1L, HAS3, HCN3, HOMER1, HS3ST1, HS6ST2, HSPD1, IGDCC3, IGSF11, IGSF3, IGSF5, IL17RD, IL1RAPL1, IL5RA, ISLR2, ITPR2, JAG1, JAG2, JAM2, JPH3, KCND2, KCNF1, KCNG3, KCNH2, KCNK1, KCNK12, KCNMB1, KCNMB3, KCNQ2, KCTD14, KIAA0319L, KREMEN2, LAMP5, LDLRAD3, LGR4, LINGO2, LRP4, LRRN1, LRRN2, MAMDC4, MAN1C1, MAOA, MARVELD2, MEGF10, MERTK, MMP15, MPP2, NCAM1, NRCAM, NRXN2, NSG1, NUP210, NUP62CL, OR52A5, PALM, PARM1, PCDH10, PCDH17, PCDH19, PCNX2, PDE3B, PDPN, PGAP1, PGBD5, PIGL, PKP2, PLEKHB1, PLLP, PLP1, PLPPR5, PODXL, PODXL2, PPP1R3F, PROM1, PRR7, PTCHD4, PTH1R, PTPRD, PTPRR, PTPRZ1, RAMP2, REEP2, RETREG1, RHBDL3, RNF128, RNF144A, RNF175, RPRM, RPRML, RTN1, RYR3, SEC61A2, SEMA4D, SEMA5B, SERTM1, SFXN2, SIRAL2, SLC16A9, SLC19A1, SLC1A3, SLC22A5, SLC25A21, SLC25A25, SLC25A29, SLC35F1, SLC37A1, SLC45A3, SLC6A15, SLC7A2, SLC7A3, SLCO2A1, SLCO4A1, SMIM8, SMO, SORBS1, SORCS1, SORL1, ST6GAL1, SULF2, SYNDIG1, SYNE2, SYT1, SYT4, SYT6, TMC6, TMC7, TMEFF2, TMEM108, TMEM178A, TMEM198, TMEM59L, TMEM86B, TMTC4, TNFRSF10A, TNFRSF25, TNFSF9, TRIL, TSPAN18, TSPAN33, TSPAN7, TTYH1, UCP2, VAMP8, VANGL2, VCAM1, XKR6, ZDHHC11, ZDHHC15, ZFYVE27

Column: pone.0024351.s008.xls-PluripotentCellMarker-Unnamed_11
Genes (223): ABTB3, ADCY1, ADGRL1, ADGRL2, ADGRV1, ADORA2A, AKAP1, AMOT, ANO8, ANOS1, APLNR, ASPHD2, ATP7B, B3GALNT1, B4GALNT4, BCL2, BRICD5, CA14, CACNA2D2, CD200, CD70, CD83, CDH1, CDH3, CEACAM1, CELSR2, CELSR3, CERS1, CHODL, CLDN1, CLIC6, CLTRN, CMTM8, CNMD, CNNM1, CNTNAP2, COL17A1, COL23A1, COQ8B, CX3CL1, CXADR, CXCR4, CYYR1, DHODH, DIPK1B, DLK1, DLL1, DLL3, DMD, DNER, DRD4, DSG2, EFNA1, EFNB1, ELAPOR2, ENPP4, ENTREP1, EPHA1, EPHB3, ERBB4, F11R, FAM174B, FAM234B, FGFRL1, FNDC5, FOLH1, FZD3, FZD5, GABBR1, GALNT12, GCNT2, GPC3, GPC4, GPM6B, GPRC5C, GSG1L, HAS3, HCN3, HOMER1, HS3ST1, HS6ST2, HSPD1, IGDCC3, IGSF11, IGSF3, IGSF5, IL17RD, IL1RAPL1, IL5RA, ISLR2, ITPR2, JAG1, JAG2, JAM2, JPH3, KCND2, KCNF1, KCNG3, KCNH2, KCNK1, KCNK12, KCNMB1, KCNMB3, KCNQ2, KCTD14, KIAA0319L, KREMEN2, LAMP5, LDLRAD3, LGR4, LINGO2, LRP4, LRRN1, LRRN2, MAMDC4, MAN1C1, MAOA, MARVELD2, MEGF10, MERTK, MMP15, MPP2, NCAM1, NRCAM, NRXN2, NSG1, NUP210, NUP62CL, OR52A5, PALM, PARM1, PCDH10, PCDH17, PCDH19, PCNX2, PDE3B, PDPN, PGAP1, PGBD5, PIGL, PKP2, PLEKHB1, PLLP, PLP1, PLPPR1, PLPPR5, PODXL, PODXL2, PPP1R3F, PROM1, PRR7, PTH1R, PTPRD, PTPRR, PTPRZ1, RAMP2, REEP2, RETREG1, RHBDL3, RNF128, RNF144A, RNF175, RPRM, RPRML, RTN1, RYR3, SEC61A2, SEMA4D, SEMA5B, SERTM1, SFXN2, SIRAL2, SLC16A9, SLC19A1, SLC1A3, SLC22A5, SLC25A21, SLC25A25, SLC25A29, SLC35F1, SLC37A1, SLC45A3, SLC6A15, SLC7A2, SLC7A3, SLCO2A1, SLCO4A1, SMIM8, SMO, SORBS1, SORCS1, SORL1, ST6GAL1, SULF2, SYNDIG1, SYNE2, SYT1, SYT4, SYT6, TMC6, TMC7, TMEFF2, TMEM108, TMEM178A, TMEM198, TMEM59L, TMEM86B, TMTC4, TNFRSF10A, TNFRSF25, TNFSF9, TSPAN18, TSPAN33, TSPAN7, TTYH1, UCP2, VAMP8, VANGL2, VCAM1, XKR6, ZDHHC11, ZDHHC15, ZFYVE27

Column: pone.0024351.s010.xls-Cluster1-gene_symbol
Caption: clusters for KEGG pathway enrichment and perturbation using signalling pathway impact analysis (SPIA; [24]; **Data S4**)  Transcripts in Fuzzy c-means clusters and KEGG pathways enriched per cluster. Cluster #7 was the one described in the main text. Filename: Suppl_Data_S4.xls.(XLS)  Click here for additional data file
Genes (57): ADM, ANAPC11, APLN, ARHGAP1, ARHGAP24, ARL1, CALM3, CALR, CAMK2G, CCDC8, CDKN3, CFL1, CLMP, COPB1, DUSP10, ESYT1, EXT1, FAM110A, FICD, GDA, GMPPB, HACD1, HCST, ING2, IQGAP1, ITGA10, ITGA3, KCTD9, KDELR1, KLF2, LAMB3, LGMN, LRFN3, MYL12A, MYL9, MYO1C, NQO1, PANX2, PIP4P2, PLAUR, PRPS1, PTPN21, RAB3B, RHOB, SERPINE1, SFRP1, SMARCAL1, SNPH, SORBS3, SPATS2L, TMED9, TMEM47, TNFRSF12A, TPM1, TSPAN13, TUBB6, VASP

Column: pone.0024351.s010.xls-Cluster2-gene_symbol
Genes (48): ACTC1, ADAM19, ALDH2, BORA, C1GALT1, CABLES2, CDC20, CDCA2, CDK14, CSF1R, CYP20A1, DIAPH3, ERBB2, FOXQ1, FSCN1, GALM, H2AX, HAPSTR1, HBEGF, HSP90B1, HYAL2, KANK1, KCNN2, KIF20A, KLF6, LACTB, MYH9, NCAPH2, NEK2, NFU1, NOTCH2, NRAS, NSMCE2, NXN, PDIA4, PIK3CD, PPP1CA, R3HDM4, RIPK1, RNF34, RPN1, SH2B3, SH3BP5L, SLC35E3, SUMO3, TPX2, WASF3, ZDHHC12

Column: pone.0024351.s010.xls-Cluster3-gene_symbol
Genes (86): ABHD8, ADH1A, AIFM1, ALDH3A1, ALKBH1, AMDHD1, APOD, APOL4, BTLA, CACNA1I, CD36, CD52, CD7, CEACAM1, CLPP, CRYBA2, CYP3A5, DDX27, DNMT3L, ECM2, EXOSC5, FAM162A, FOLR1, GCNT3, GPBAR1, GPC6, GPR15LG, GTF2A2, HPSE, HS1BP3, HYAL1, IFRD1, IL19, KCNK4, KLK10, KLK13, KLK14, LIM2, LTF, LYPD2, MAL, MOCOS, MRPL21, MRPS18B, MRPS5, MT3, NMUR2, OTOF, PCSK9, PLAAT2, PLBD2, PLCE1, PRKCI, PSTPIP1, PTDSS2, PTPRH, PVR, RAET1L, RNF125, RNF8, RPL3, RPL36A, SCARA5, SLC12A2, SLC25A42, SLC4A7, SLC51B, SLC7A11, SLPI, SPNS1, SULT1A2, TGM1, TM4SF19, TPCN2, TPD52L1, TRIM17, TSKU, TSPAN15, VLDLR, VSIG8, WAC, WARS1, WDR12, WDSUB1, XPNPEP2, ZNF385D

Column: pone.0024351.s010.xls-Cluster4-gene_symbol
Genes (98): A4GALT, ADAM15, ADCY4, ANKRD33, ARRDC4, ASXL2, BTN3A3, C8orf34, CA5B, CD14, CD163L1, CD55, CDKN2C, CDV3, CELA1, CFB, CHPT1, CIAPIN1, COL11A1, CRLF1, CYSRT1, DDX10, DHRS3, DLK2, DPP4, DST, FN3KRP, FOLR3, GFRA1, GFUS, GRK5, GSN, HARS2, HDDC3, IFI27, IFI6, IGBP1, ITPR1, KCTD1, KLF3, KRT13, KRT6A, KRT6C, LIN7C, LPCAT4, LRPAP1, LY6E, MRPL38, MRPL45, NADSYN1, NGEF, NGLY1, NOAZFP, NOP56, NR1H3, NUDT2, P2RX5, PDE1A, PGAP4, PI16, PLAAT4, PLAGL1, PLEKHB2, PLEKHO2, PLSCR4, POLR2H, POU5F1B, PRELP, PRSS12, PSMB8, PTGES, PTHLH, PTRH1, PXK, REXO4, RGCC, RILPL2, RNF20, RNPEP, RPS28, RRAD, RRP9, SLC25A44, SLC7A14, SPATA18, STAT4, SUGCT, SYNM, TMEM171, TOMM22, TXNIP, TYW3, UBR3, UQCRC2, UTP6, WDR45, YDJC, ZNHIT2

Column: pone.0024351.s010.xls-Cluster5-gene_symbol
Genes (131): ABHD5, ADAMTS1, ADRB2, AK5, AMPD3, ANXA10, APOBEC3G, ASB5, ASCC2, ATL1, BCAP29, BCL7C, BLVRA, BPGM, C3orf70, C6orf120, C6orf89, CACNA1C, CALU, CCDC107, CCIN, CGB1, CHPF2, CNTN3, COG6, COL13A1, CREB3, CSPG4, CTNNAL1, DCBLD1, DGKI, DKK1, DNAJB4, DOCK5, DRAP1, ELN, ERLIN1, ESM1, FBXW2, FCHSD2, FGF1, FGF5, FHL1, FIBCD1, FLOT1, FMN2, FNDC1, GBP3, GINM1, GLIPR1, GNL1, GPAT4, GPER1, GPR68, GRAMD2B, HERC4, HOMER3, HSPB7, ITGB3, ITPRID2, KPRP, KRT14, KRT34, LIMA1, LIX1L, LOXL1, LOXL3, LRCH4, LRRC15, MAGED1, MALL, MCFD2, MICAL2, MMP12, MMP3, MPRIP, MPZL1, MSRA, MYPN, NAB2, NAV3, NEK7, OASL, OLFM4, OLFML2B, PGM3, PIGK, PITRM1, PLPP4, PLPP5, POGLUT3, PSG9, PTGFR, PTGS1, REEP3, SCARF2, SCIN, SEC14L2, SEMA7A, SERPINB2, SERPINB7, SH3GLB1, SIT1, SLC16A2, SLC17A9, SLC22A4, SLC2A12, SLC41A2, SPOCD1, SRGN, SSPN, STAM2, TGM3, TLN1, TMED7, TMEM167B, TNFSF13B, TOM1L2, TOR1AIP2, TRHDE, TRNP1, UBA6, UBE2Q2, UGDH, VEPH1, WSB2, XYLT2, ZAP70, ZBTB41, ZBTB45, ZNF268

Column: pone.0024351.s010.xls-Cluster6-gene_symbol
Genes (77): ATP5F1A, CDKN1B, CEBPG, CENPV, CNOT1, COA5, COX5A, CYFIP2, DKC1, DPYSL3, ECH1, EEF2, EIF3E, EIF4A2, EIF4B, ENTR1, FAM117B, FLAD1, GHITM, GNPDA1, GOLGA7, GPSM2, GPT2, GRPEL2, JAG1, KCTD15, KDM1A, LAMA5, LIAS, LRIG1, LRPPRC, MDH2, MMS19, MXD3, NDUFA3, NOA1, NOP53, NTPCR, PARP2, PCMTD2, PELI1, PLCL2, PMPCA, PPM1E, PSMA6, PTP4A3, RBBP8, RCC2, RFX5, RPAIN, RPL24, RPL35A, RPL8, RPS15A, RRAGD, SDAD1, SDSL, SF3B3, SLC18B1, SLTM, SPRY1, SPSB3, TBC1D14, TCN2, TM7SF2, TMEM178A, TMEM205, TMT1B, TNFRSF25, TTLL12, UBN1, USP39, WDR18, YIPF6, ZHX2, ZNF274, ZNF706

Column: pone.0024351.s010.xls-Cluster7-gene_symbol
Genes (195): ABI3BP, ALDH4A1, ANKRD34A, ANPEP, AOX1, ARMCX6, ASPH, BACE1, BDKRB1, BTBD6, C11orf24, CALHM2, CALHM5, CASP1, CAV2, CCDC85A, CCL5, CD59, CD63, CD68, CLIC3, COL16A1, COMP, COPRS, COPS8, COPZ2, CSTB, CUL4B, CYB561D2, DCN, DENND2D, DHX58, DIO2, DNAJC3, DOCK10, DSEL, DYRK3, EHD2, EIF2AK2, ELFN2, ELK1, ELOVL1, EMX2, ENG, ENPP2, ERGIC1, EXOG, FAM114A1, FAP, FBLN5, FBLN7, FBXO32, FBXO6, FCN3, FCRLB, FOXF1, GAS6, GBP1, GLRX, HELZ2, HERC6, HMGN2, HSPA8, HSPB3, HSPB6, IFI35, IFI44, IFI44L, IFIH1, IFIT1, IFIT3, IL1B, INPP4B, IRF9, ITGA4, KAZALD1, KCNK2, KCNMA1, KCTD18, KDELR2, KDELR3, KIF26B, KRTAP1-1, LCE2A, LCTL, LRP10, LUM, LURAP1L, MASP1, MDFIC, MGLL, MOB3A, MT1A, MT2A, MX2, MXRA8, MYDGF, MYLK, NCEH1, NEK11, NID1, NID2, NIPA1, NPTN, NR2F2, OAS2, OSR1, OSR2, P4HA1, P4HA2, PAGR1, PARP10, PARP14, PARP9, PDGFC, PDK2, PENK, PGBD3, PLA2R1, PLEK2, PLEKHA4, PLIN3, PLP2, PODN, PPIB, PPP1R3C, PRADC1, PRDM8, PRSS3, PSG4, PTGER2, QSOX1, RAB11FIP5, RAB2A, RAC1, RCN3, RECK, RHOA, RNASE4, RND3, RTP4, SASH1, SCO2, SDC1, SEC24D, SEPTIN7, SGCD, SHFL, SIRPA, SLC15A3, SLC25A43, SLC35F5, SMARCA1, SMIM29, SOCS5, SP100, SP110, SSR2, STAT1, STAT2, SUMF1, SYNC, SYPL1, SYVN1, TAPBPL, TCIRG1, TGFBR2, THBS1, THBS3, TIMP3, TMED1, TMEM140, TMEM263, TNFRSF11B, TNFSF12, TNS1, TOM1, TOR1AIP1, TPM2, TRAM2, TRIM21, TSPAN10, TSPAN5, TTC9C, TXNDC15, UACA, UBE2L6, UXT, VGLL3, VKORC1, XAF1, ZBTB38, ZC3HAV1, ZFAND2B, ZNFX1

Column: pone.0024351.s010.xls-Cluster8-gene_symbol
Genes (99): AKIRIN2, ALDH1A3, ANAPC4, ANKRD9, ARHGAP19, ARHGAP33, ARIH2, ATP5ME, BARD1, BEX2, CACHD1, CASK, CASP3, CBR4, CBX2, CCDC77, CCND2, CD24, CDC14B, CDCA7, CDK5RAP2, CEMIP2, CENPF, CEP70, CLDND1, CRMP1, DCP2, DDX18, DENND11, DIS3L, DNAJB11, ETV4, EYA3, FANCG, FOXJ2, GLI2, GOT2, GRAMD1A, GTF2E1, GTPBP3, HECTD1, HGS, HIC2, HMGB2, HMGB3, HSP90AB1, IGF2BP3, ITCH, JUN, JUP, KIF24, KIF2C, KNTC1, LAPTM4B, LEMD3, LIG1, MAP3K4, MARCKSL1, MGST2, MIOS, MKI67, MMD, MRPL2, MRPS9, MTARC1, NFE2L3, NIPSNAP2, NRM, NUSAP1, P3H2, PLK4, PODXL, PPP3CB, PRICKLE1, PTPN12, PTTG1, PUM2, RAB11A, RCOR2, RECQL4, RGS2, RPRD1A, SPECC1L, STIL, SUPT16H, TDP1, TEAD2, TOP2A, TOP6BL, TSEN54, TTC31, TXNDC12, XRCC1, YTHDC1, ZDHHC13, ZGPAT, ZNF195, ZNF22, ZNF362

Column: pone.0024351.s010.xls-Cluster9-gene_symbol
Genes (51): ABCA3, ABCB6, ACSS1, ADORA2B, AK3, ANK2, ANKMY1, APRT, ATP6V0E2, BCKDHA, BKGD, CAPRIN2, CD70, CD83, CMBL, DNPH1, EEF1A2, EIF4A3, ENOSF1, EPS15, EXOC6, FCSK, FMNL2, GART, GPHN, HBQ1, HSPA4L, IMMP2L, IMPDH2, KLF13, MLLT6, MXI1, P2RY11, PCID2, PFKM, PNMA2, POLR1D, RNASET2, RNF123, RPL14, SCUBE2, SFXN4, SNAPC4, STK39, STX10, THNSL1, THOC5, TPPP3, TRAP1, TYSND1, XPO5
